Paper: PMC12128315
Gene lists read by software from the paper's tables and supplementary files (Rummagene). Names were converted to human gene symbols, whatever the organism studied; row order is not kept.

Column: 13643_2025_2860_MOESM2_ESM.xlsx-Table_S2-Unnamed_1
Genes (39): ADCY4, AJAP1, APC, BCAT1, BRMS1, CALCA, CDH1, CDH13, CDKN2A, CDO1, DCC, DCLK1, DLEC1, FOXA1, GATA4, GATA5, HOXA11, HOXA7, HOXA9, MARCHF11, MGMT, NID2, NISCH, PAX5, PAX6, PCDHGB6, PITX2, PTGDR, PTGER4, RASSF1, SEPTIN9, SHOX2, SLFN11, SOX17, TAC1, TMPRSS4, UNCX, WT1, ZFP42

Column: 13643_2025_2860_MOESM2_ESM.xlsx-Table_S3-Unnamed_1
Genes (20): AJAP1, APC, CDH1, CDO1, DCC, DCLK1, HOXA7, HOXA9, MARCHF11, MGMT, PAX6, PCDHGB6, PTGDR, RASSF1, SEPTIN9, SHOX2, SOX17, TAC1, UNCX, ZFP42
